Source: Rummagene, which extracts columns of genes from supplementary tables. Genes are given as human symbols even where the study used another organism, and not in the table's order.

Genes (9): GNPDA2, FTO, PCSK1, TMEM18, KCTD15, MTCH2, NEGR1, MC4R, SH2B1
Column: ddp041.nxml--Nearest_gene
Caption: Table **5**  Estimates of type 2 diabetes risk (odds ratios) with and without adjustment for body mass index (BMI) for nine purported obesity-risk variants (n=1038 diabetes case and 3885 non-diabetic controls)FTOSH2B1MTCH2MC4RNEGR1GNPDA2TMEM18KCTD15PCSK1

Paper: PMC2664142
